Source: Rummagene, which extracts columns of genes from supplementary tables. Genes are given as human symbols even where the study used another organism, and not in the table's order.

Genes (39): ITGAM, CADM1, LRFN3, DCHS1, MDGA1, CDH5, ESAM, CDH3, CDH17, PCDHB5, ROBO4, PCDHB4, GPC4, AMIGO1, AMIGO2, CDH13, FAT4, PCDHB13, PCDHGB1, L1CAM, CLDN5, HMCN1, MPZ, SDK2, PCDH11X, PCDHGA9, CELSR1, PCDHGA4, PCDH12, FXYD5, PCDHGB2, IL10, PCDHB14, PCDHB15, PCDHGA2, TRO, PCDHB9, PECAM1, PCDHGB7
Column: NIHMS1941870-supplement-1.pdf-1-Unnamed_0

Genes (41): PCDHGB6, TGFB2, NPTN, ATP2C1, ITGA5, EMB, RET, MYADM, PKD1, FLRT3, LRRC4C, CD84, PCDHGA11, MBP, NECTIN4, PCDHGB4, IGSF11, ITGB2, AJUBA, ADGRL1, NTNG2, AMIGO3, NECTIN2, CLSTN3, CDH10, MILR1, PCDHB16, MAP2K5, PCDHGA10, BMP2, CDH11, PCDHGA6, KIFAP3, SELP, MAG, PCDHGA5, ITGAL, CELSR2, CDH2, PCDHB8, CDH24
Column: NIHMS1941870-supplement-1.pdf-2-PCDHGA3

Genes (40): ATP6V1E1, MAOB, HSD17B10, LDHA, NDUFS7, ATP6V0C, TIMM50, PDK4, ECHS1, CYB5A, GPX4, SLC25A4, ATP1B1, BAX, OAT, NDUFC2, UQCRQ, NDUFB6, LDHB, NDUFS3, ALAS1, SURF1, CYC1, ETFB, COX4I1, CPT1A, NDUFA7, ECH1, POLR2F, IDH1, COX5A, MRPS12, FDX1, NDUFB2, ATP6V1G1, MDH2, IDH2, TIMM8B, PDHA1, ACADVL
Column: NIHMS1941870-supplement-1.pdf-3-Unnamed_0

Genes (45): COX6A1, COXFA4, SDHA, HSPA9, OGDH, CYCS, NDUFV1, VDAC1, NDUFS2, NDUFAB1, DLST, NDUFA3, TIMM13, NDUFB4, ACAA2, TIMM17A, VDAC3, COX6C, SUPV3L1, COX8A, MRPL15, IDH3A, NDUFB8, DLAT, ATP6V1F, UQCRC1, PRDX3, SDHD, ATP6V1D, SLC25A5, POR, RETSAT, MRPS11, MRPL11, MRPS22, NDUFA8, GRPEL1, ISCU, NDUFA5, AIFM1, UQCR10, ACO2, SUCLA2, COX7A2, COX5B
Column: NIHMS1941870-supplement-1.pdf-4-ECI1

Genes (35): ATP6V1C1, LRPPRC, UQCRFS1, NDUFS4, ACADSB, HADHB, COX11, NDUFB7, ETFDH, MTRR, MFN2, BCKDHA, HCCS, COX6B1, NDUFA9, NDUFS6, PDHX, MTRF1, ETFA, MRPS30, TIMM9, PHB2, SUCLG1, IDH3G, NDUFV2, UQCR11, DLD, SDHB, ATP6V0B, MPC1, CS, NDUFB3, NDUFA1, ISCA1, UQCRC2
Column: NIHMS1941870-supplement-1.pdf-5-MRPL34

Paper: PMC10842557
